Paper: PMC12860931
Gene lists read by software from the paper's tables and supplementary files (Rummagene). Names were converted to human gene symbols, whatever the organism studied; row order is not kept.

Column: mmc2.xlsx-2a-Gene_symbol; mmc2.xlsx-2e-Genes_Symbol; mmc5.xlsx-5a-Cobb
Genes (183): A1BG A2M ADIPOQ AFM AGT AHSG ALB AMBP APCS APOA1 APOA2 APOA4 APOB APOC1 APOC2 APOC3 APOC4 APOD APOE APOF APOH APOL1 APOM ATRN AZGP1 BCHE BLVRB BTD C1QA C1QB C1QC C1R C1RL C1S C2 C3 C4A C4B C4BPA C4BPB C5 C6 C7 C8A C8B C8G C9 CA1 CA2 CAT CCDC126 CD14 CD5L CDH5 CEACAM8 CFB CFH CFHR3 CFI CLEC3B CLU CNDP1 COMP CP CPB2 CPN1 CPN2 CRTAC1 CSF1R CST3 ECM1 EFEMP1 F10 F11 F12 F13A1 F13B F2 F5 F9 FBLN1 FCGBP FCN2 FCN3 FETUB FGA FGB FGG FN1 GALE GAPDH GC GGH GP1BA GPLD1 GPX3 GSN HABP2 HBA1 HBB HBD HES7 HGFAC HP HPR HPX HRG HSPG2 IGFALS IGLL1 IGLL5 ITIH1 ITIH2 ITIH3 ITIH4 JCHAIN KLKB1 KNG1 KRT1 KRT10 LBP LCAT LCP1 LDHB LGALS3BP LPA LRG1 LUM LYVE1 LYZ MASP1 MASP2 MBL2 MMP2 MPO NRP1 OLFM1 ORM1 ORM2 PCYOX1 PGLYRP2 PI16 PLG PLTP PON1 PON3 POSTN PPBP PRDX2 PRDX6 PRG4 PROC PROS1 PROZ PZP QSOX1 RBP4 S100A9 SAA4 SELENOP SELL SERPINA1 SERPINA10 SERPINA3 SERPINA4 SERPINA5 SERPINA6 SERPINA7 SERPINC1 SERPIND1 SERPINF1 SERPINF2 SERPING1 SHBG TF TFRC TGFBI THBS1 TNXB TTR VASN VTN VWF

Column: mmc2.xlsx-2b-Gene_Symbol
Genes (1670): A1BG A2M A2ML1 AAMP AARS1 ABCA1 ABCB11 ABCB7 ABCC9 ABCD1 ABCD3 ABO ABR ACADM ACADVL ACAN ACAT1 ACE ACLY ACO1 ACP5 ACSL1 ACTA1 ACTB ACTBL2 ACTG1 ACTN1 ACTN4 ACTR1A ACY1 ADA ADAM10 ADAM23 ADAM9 ADAMTS2 ADARB1 ADCK5 ADCY5 ADD1 ADGRB3 ADGRL1 ADGRL2 ADH1B ADH1C ADH4 ADH5 ADIPOQ ADK ADSL ADSS2 AFM AGA AGL AGRN AGT AHCY AHNAK AHR AHSA1 AHSG AIF1 AK1 AKAP17A AKR1A1 AKR1B1 AKR1C4 AKR7A2 ALAD ALB ALCAM ALDH18A1 ALDH1A1 ALDH1A3 ALDH1L1 ALDH2 ALDH4A1 ALDH6A1 ALDH9A1 ALDOA ALDOB ALDOC ALG11 ALOX5 ALPL AMBP AMPD3 ANG ANGPTL7 ANK1 ANK2 ANKRD34A ANP32A ANPEP ANTXR2 ANXA1 ANXA11 ANXA13 ANXA2 ANXA3 ANXA5 ANXA6 ANXA8 AOC3 AP1B1 AP1G2 AP2A1 AP2B1 AP3D1 APCS APEH APEX1 APLP1 APOA1 APOA2 APOA4 APOB APOBR APOC1 APOC2 APOC3 APOC4 APOD APOE APOF APOH APOL1 APOM APP APRT ARCN1 ARG1 ARHGAP1 ARHGAP17 ARHGAP4 ARHGAP5 ARHGDIA ARHGDIB ARHGEF5 ARID1A ARPC1B ARPC2 ARPC3 ARPC4 ARPC5 ARR3 ARRB1 ARSA ARSD ART3 ARVCF ASAP2 ASGR1 ASGR2 ASL ASPH ASS1 ATAT1 ATF6 ATG16L1 ATG7 ATIC ATP1B1 ATP1B3 ATP2A1 ATP2A2 ATP2C1 ATP5F1A ATP5F1B ATP5PD ATP5PO ATP6V0C ATP6V0D1 ATRN AZGP1 AZU1 B2M B4GALT1 B4GALT5 B4GAT1 BAG3 BASP1 BAX BCAM BCAR1 BCAS2 BCAT1 BCAT2 BCHE BCL2L11 BECN1 BGN BIN1 BLMH BLTP2 BLTP3A BLVRA BLVRB BMPR1A BNIP2 BNIP3 BPGM BPNT1 BRD4 BRMS1L BSG BST1 BTD BUB1B BUD31 C1QA C1QB C1QBP C1QC C1R C1S C2 C3 C4A C4B C4BPA C4BPB C5 C6 C7 C8A C8B C8G C9 CA1 CA2 CA3 CA6 CACNA2D1 CALB2 CALD1 CALR CALU CAMP CANX CAP1 CAPG CAPN1 CAPN14 CAPN2 CAPN5 CAPS CAPZA1 CAPZA2 CARS1 CASP14 CASP3 CASP6 CAST CAT CAVIN2 CBR1 CBX3 CC2D1B CCDC6 CCL2 CCL21 CCND1 CCT3 CCT4 CCT5 CCT6A CCT8 CD14 CD226 CD276 CD34 CD36 CD37 CD44 CD5L CD81 CD8A CDH1 CDH11 CDH13 CDH2 CDH5 CDH6 CDK6 CEACAM1 CEACAM6 CEACAM8 CEL CELA3A CEP170 CES1 CES2 CETN2 CETP CFB CFD CFH CFHR2 CFHR3 CFI CFL1 CFTR CGNL1 CHAD CHEK2 CHGA CHGB CHI3L1 CHIT1 CHL1 CKAP5 CKB CKM CKMT1A CLASP2 CLC CLCA1 CLEC3B CLIC1 CLINT1 CLK3 CLSTN1 CLTC CLU CNIH1 CNN1 CNN3 CNTN1 CNTN2 COG7 COL11A1 COL14A1 COL18A1 COL1A1 COL1A2 COL3A1 COL4A1 COL4A2 COL5A2 COL5A3 COL6A1 COL6A2 COL6A3 COL7A1 COMP COMT COPA COPB2 COPE COPS2 COQ5 CORO1A CORO7 COTL1 COX4I1 COX5B COX6C CP CPA1 CPA2 CPB1 CPM CPN1 CPN2 CPNE3 CPS1 CPT2 CREG1 CRIP2 CRISP3 CRKL CRP CRYAB CRYM CRYZ CS CSDE1 CSF1R CSN1S1 CSN2 CSNK2A1 CSNK2A2 CST3 CST6 CSTB CTBS CTIF CTNND1 CTPS1 CTSB CTSC CTSD CTSG CTSH CTSL CTSS CTSV CTTN CUBN CUL1 CUL2 CYB5R3 CYBB CYP27A1 CYP4B1 CYP7B1 DAB2 DAD1 DAG1 DARS1 DBH DBI DBN1 DCD DCN DCTN2 DDAH1 DDB1 DDI2 DDOST DDX3Y DECR1 DEGS1 DES DGCR2 DHCR24 DHODH DHX15 DHX9 DIPK1C DLAT DLD DLG4 DLST DMKN DMTN DNA2 DNAJA1 DNAJB6 DNAJC13 DNAJC3 DNM1L DNM2 DNMT1 DNPH1 DOCK1 DPP4 DPYD DPYSL2 DPYSL3 DPYSL4 DSC1 DSC2 DSC3 DSG1 DSG2 DSG3 DSP DST DSTN DUSP3 DYNC1H1 DYNC1I1 DYNC1LI2 DYSF ECHS1 ECM1 ECM2 ECPAS EED EEF1B2 EEF1D EEF1G EEF2 EEIG1 EEIG2 EFEMP1 EFNB1 EFR3A EFTUD2 EGFR EHHADH EIF2B5 EIF2S2 EIF3B EIF3G EIF4A1 EIF4A2 EIF4A3 EIF4B EIF5B EIPR1 ELAVL1 ELN ELP6 EML2 ENDOD1 ENDOG ENG ENO1 ENO2 ENO3 ENPEP ENPP2 ENPP3 ENTPD1 ENTPD5 ENTPD8 EPB42 EPHA4 EPHA7 EPHB3 EPPK1 EPRS1 EPS8 ERBB2 ERLIN1 ESD ETFB ETFDH EVI2B EWSR1 EXT1 EZR F10 F11 F12 F13A1 F13B F2 F5 F7 F9 FABP1 FABP2 FABP5 FABP7 FAH FAM3B FAP FARP2 FASN FAT1 FBL FBLN1 FBN1 FBP1 FCGR3A FCGR3B FCGRT FCHSD2 FCMR FCN1 FCN2 FCN3 FGA FGB FGFR1 FGFR2 FGG FGL1 FGL2 FKBP2 FKBP3 FKBP4 FLG FLG2 FLII FLNA FLNB FLNC FLOT1 FLRT2 FMNL1 FMO1 FMO5 FMOD FN1 FOLR3 FREM2 FRK FRMPD1 FRYL FSCN1 FSTL1 FSTL3 FTH1 FTL FUCA1 FUS FXR1 FXR2 FYB1 FYN G6PD GAA GAB1 GALC GALK1 GALNT2 GANAB GAP43 GAPDH GAPVD1 GARS1 GAS6 GATM GBE1 GC GCA GCLC GCSH GDI1 GDI2 GET3 GFAP GGCT GGT1 GGT5 GINS1 GLA GLB1 GLDC GLS GLUL GLYAT GM2A GMFB GMFG GMPS GNA11 GNA13 GNAI2 GNAI3 GNAS GNAZ GNG11 GNL2 GNPDA1 GOLGA2 GOLGA4 GOLGB1 GOLIM4 GOT1 GOT2 GP1BA GP2 GP5 GPC1 GPD2 GPI GPLD1 GPNMB GPS1 GPX1 GPX2 GPX3 GRAMD1B GRB2 GRIK3 GSK3B GSN GSR GSS GSTO1 GSTP1 GSTT1 GSTZ1 GTF2I GUK1 GUSB GYPA GYS1 H1-0 H1-2 H1-4 H1-5 H3-3A H4C1 H6PD HABP2 HABP4 HADHA HADHB HAGH HAL HAPLN1 HAT1 HBA1 HBB HBD HBG1 HBG2 HBQ1 HBZ HCLS1 HDAC1 HDGF HDLBP HECTD3 HEPACAM HERC4 HEXA HEXB HGFAC HIBADH HIP1R HK1 HK3 HLA-A HLA-B HLA-DRB1 HLA-G HMGB1 HMGB2 HMGCS1 HMGCS2 HMOX1 HNMT HNRNPA1 HNRNPA2B1 HNRNPA3 HNRNPD HNRNPDL HNRNPH2 HNRNPK HNRNPL HNRNPM HNRNPU HP HPGD HPN HPR HPRT1 HPX HRAS HRG HSDL1 HSP90AB1 HSP90B1 HSPA12A HSPA13 HSPA14 HSPA1L HSPA4 HSPA5 HSPA8 HSPA9 HSPB1 HSPB6 HSPD1 HSPG2 HYAL1 IARS1 ICAM1 ICAM2 ICAM3 IDH1 IFI16 IFI35 IFNAR1 IGBP1 IGF1 IGF2R IGFALS IGFBP2 IGFBP3 IGFBP6 IGFBP7 IGLL1 IGLL5 IL13RA1 IL6ST ILF3 ILK IMPA1 IMPDH1 INF2 INHBE INPP4B IQGAP1 ISLR ITGA2 ITGA2B ITGA5 ITGA6 ITGAL ITGAM ITGAV ITGB1 ITGB3 ITGB4 ITIH1 ITIH2 ITIH3 ITIH4 ITPR3 IVL JADE1 JCHAIN JMJD7 JUNB JUP KANK2 KAT7 KBTBD11 KCNAB2 KGD4 KHDRBS1 KHDRBS3 KHK KIAA1217 KIF1C KIF2A KIF3B KIT KLKB1 KNG1 KPNA4 KPNB1 KRT1 KRT10 KRT13 KRT14 KRT15 KRT16 KRT17 KRT18 KRT19 KRT2 KRT20 KRT3 KRT31 KRT34 KRT36 KRT5 KRT6A KRT6B KRT7 KRT72 KRT75 KRT8 KRT9 KRTDAP L1CAM LACTB2 LAIR1 LAMA1 LAMA2 LAMA3 LAMA4 LAMA5 LAMB1 LAMB2 LAMB3 LAMC1 LAMP1 LAMP2 LARS2 LASP1 LBP LCAT LCN2 LCP1 LCP2 LDHA LDHB LDLR LEPR LGALS3BP LGALS4 LIG1 LIPA LMAN1 LMAN2 LMNA LMNB1 LMNB2 LOC102723407 LOC102724971 LONP1 LPA LPCAT4 LPL LPXN LRBA LRG1 LRP1 LRP6 LRPPRC LRRFIP1 LRRK2 LSAMP LSM1 LSP1 LTA4H LTBP1 LTF LUM LYN LYZ MAGEA4 MAN1A1 MAN2A1 MAN2B1 MANBA MAP1A MAP1B MAP1S MAP2K2 MAP2K7 MAP3K7 MAPK1 MAPK14 MAPK3 MAPKAPK2 MAPRE1 MARCKS MARK3 MASP1 MASP2 MAT2A MATR3 MB MBL2 MCAM MCM2 MCM3 MDC1 MDH2 ME1 ME2 MEIS1 MEP1A MERTK MET MFAP4 MGAM MGAM2 MGP MIF MLEC MME MMP2 MMP3 MMP7 MMP8 MMP9 MMRN1 MNDA MOGS MPHOSPH10 MPI MPIG6B MPO MPP7 MPST MRC1 MRPS21 MRPS22 MRPS5 MRPS6 MSH2 MSH3 MSLN MSN MSR1 MST1 MT-ATP8 MT-CO2 MT-CO3 MT-ND2 MT1F MTA2 MTAP MTFR1 MTHFD1 MTHFD2 MTM1 MTMR1 MTOR MTPN MTRF1 MUC1 MVD MVP MX1 MX2 MXRA7 MYBPC1 MYH11 MYH9 MYL12A MYL12B MYL4 MYL9 MYLK MYO1D NADK2 NAGA NAGLU NAMPT NAP1L1 NAPA NARS1 NASP NBN NCAM1 NCAM2 NCAN NCF2 NCF4 NCK2 NCKAP1L NCOR1 NDST1 NDUFA2 NDUFA8 NDUFA9 NDUFB1 NDUFB3 NDUFB8 NDUFS1 NDUFS2 NDUFS6 NDUFV2 NDUFV3 NELFE NFYA NID1 NID2 NME1 NME2 NME3 NNMT NNT NOL3 NONO NOS1 NOS2 NPEPPS NPM1 NPM3 NPTXR NQO1 NQO2 NRDC NRP1 NRP2 NSF NT5E NUCB1 NUCB2 NUCLEOLIN NUDT14 NUP160 NUP214 NUP98 OAS2 OAT ODF2 OGDH OGN OGT OLFML2B OPA1 OPCML ORC4 ORM1 ORM2 P4HB PABPC4 PAFAH1B1 PAICS PAK2 PAM PAPOLA PAPPA PARP1 PARP14 PBLD PCBP1 PCCA PCMT1 PCOLCE PCP4 PDCD4 PDCD6 PDE4DIP PDE5A PDE6D PDGFRB PDHB PDIA3 PDIA4 PDIA5 PDK1 PDLIM1 PDLIM3 PDZK1IP1 PEBP1 PEPD PEX5 PFAS PFKFB2 PFKL PFKM PFKP PFN1 PGAM1 PGD PGK1 PGK2 PGLYRP1 PGM1 PGM5 PGRMC1 PGRMC2 PI4KA PICALM PIGG PIGR PIK3C2B PIK3CB PIK3CG PIN1 PIP4K2A PIR PITPNA PITPNB PITRM1 PKD1 PKLR PKM PKP1 PLA2G7 PLCB2 PLCB4 PLCG2 PLEC PLEK PLG PLIN3 PLOD1 PLOD3 PLRG1 PLS1 PLS3 PLTP PLXNB1 PLXNB2 PM20D1 PMEL PML PMM2 PMS1 PNLIP PNP PODXL POLR2B PON1 PON2 PON3 POR POSTN POTEI PPA1 PPBP PPIA PPIB PPIC PPIH PPL PPM1A PPP2R1A PPP3CA PPP3CB PPP6C PPT1 PQBP1 PRB3 PRB4 PRDX1 PRDX2 PRDX3 PRDX4 PRDX5 PRDX6 PREP PRG2 PRH1 PRKAB2 PRKACA PRKAR1A PRKAR2A PRKAR2B PRKCA PRKCB PRKCSH PRKDC PRNP PROC PROM1 PROS1 PROZ PRRT3 PRSS1 PRSS2 PRSS3 PRSS8 PRTN3 PSAP PSIP1 PSMA1 PSMA3 PSMA4 PSMA5 PSMA6 PSMA7 PSMB1 PSMB2 PSMB3 PSMB4 PSMC1 PSMD10 PSMD12 PSMD14 PSMD7 PSMD8 PSMD9 PSME1 PSMG1 PTBP1 PTBP3 PTEN PTGDS PTGES3 PTGR1 PTGS1 PTK2B PTMA PTPA PTPN1 PTPN12 PTPN6 PTPRC PTPRD PTPRE PTPRF PTPRG PTPRM PTPRS PTPRZ1 PUDP PUM3 PVR PWP1 PYGB PYGL PZP QDPR QNG1 QPCT QSOX1 RAB14 RAB19 RAB1A RAB2A RAB32 RAB35 RAB4A RAB5B RAB5C RAB7A RAB8A RABIF RAC1 RACK1 RAD23A RAD23B RAE1 RALGAPA1 RALGAPA2 RAN RAP1B RAP1GAP2 RARS1 RARS2 RASAL1 RASIP1 RBBP7 RBBP9 RBM25 RBM3 RBM39 RBM47 RBM5 RBM6 RBP1 RBP4 RCN1 RDX REC8 REG1A REG3A REL RELN RGN RGS10 RHOG RIDA RIGI RIPK1 RNASE2 RNASE3 RNASE4 RNASET2 RNH1 RO60 ROCK1 RP2 RPA1 RPA3 RPIA RPL13A RPL18 RPL19 RPL28 RPL29 RPL3 RPL30 RPL35 RPL37A RPL4 RPL5 RPLP0 RPN1 RPN2 RPS12 RPS15 RPS15A RPS16 RPS19 RPS24 RPS3 RPS3A RPS4X RPS4Y1 RPS6 RPS8 RPSA RRS1 RSU1 RTCA RTN1 RXRA S100A11 S100A12 S100A2 S100A4 S100A6 S100A7 S100A8 S100A9 S100P SAA1 SAA2 SAA4 SAFB SARNP SART3 SBF1 SCAMP1 SCAMP3 SCARB2 SCEL SCRIB SDCBP SDHA SEC14L2 SEC16A SEC22B SEC23B SEC24C SEC24D SEC31A SELENBP1 SELENOF SELENOP SELENOW SELP SEMA7A SEMG1 SEMG2 SEPTIN2 SERPINA1 SERPINA3 SERPINA4 SERPINA5 SERPINA6 SERPINA7 SERPINB1 SERPINB10 SERPINB3 SERPINB6 SERPINB9 SERPINC1 SERPIND1 SERPINE1 SERPINF1 SERPINF2 SERPING1 SERPINH1 SF3A1 SF3A3 SF3B1 SF3B2 SF3B3 SF3B4 SFTPD SGCB SGPL1 SH3PXD2B SHBG SHH SHMT2 SI SIRPB1 SKAP2 SKP1 SLC12A2 SLC12A3 SLC13A2 SLC14A1 SLC16A3 SLC1A1 SLC22A2 SLC25A1 SLC25A12 SLC25A3 SLC25A6 SLC27A2 SLC2A1 SLC31A1 SLC33A1 SLC35A4 SLC3A2 SLC4A1 SLC5A1 SLC5A12 SLFN5 SMARCA4 SMC2 SMN1 SMNDC1 SMPD1 SMYD5 SNAP23 SNRPA SNRPA1 SNRPD2 SNX4 SOD1 SOD2 SOD3 SORBS2 SORBS3 SORD SOWAHC SP9 SPAG9 SPARC SPARCL1 SPINT1 SPP1 SPP2 SPRYD7 SPTA1 SPTAN1 SPTB SPTLC2 SRC SRGN SRI SRP14 SRPX2 SRSF7 SSBP1 STAM2 STAMBP STAT2 STAT6 STATH STIP1 STOM STRN STX11 STXBP1 STXBP2 STXBP3 STXBP5 SUCLG1 SULT2A1 SUOX SUPT5H SUSD5 SVIL SYNM TAF6 TAGLN TAGLN2 TALDO1 TANGO2 TAPBP TARBP1 TARDBP TARS1 TARS3 TBC1D4 TBCA TBCE TBL3 TBPL1 TBXAS1 TCERG1 TCN1 TCP1 TDG TEK TF TFCP2 TFEB TFRC TGFB1 TGFBI TGFBR3 TGM1 TGM2 TGM3 TGOLN2 THBS1 THBS2 THBS4 TIA1 TIE1 TIMM44 TIMM50 TIMP1 TIMP2 TIPRL TJP3 TKFC TKT TLR2 TMED10 TMEM120B TMEM132A TMEM63B TMEM97 TMPRSS2 TMSB10 TMSB4X TNC TNFRSF21 TNK2 TNXB TOM1 TOM1L1 TOP2B TP53I3 TPD52L2 TPI1 TPM2 TPM4 TPP1 TPP2 TPT1 TRA2B TRAP1 TREH TRIM28 TRIP13 TRIP4 TRMT5 TSLIG3B TSN TSPAN9 TSPO TST TTBK1 TTC38 TTLL12 TTR TUBA4A TUBB TUBB3 TUBB8 TUFM TWF2 TYMP UBA1 UBA7 UBAP2L UBE2G1 UBE2K UBE2L3 UBE2L6 UBE2N UBE2V2 UBE3C UBXN1 UCHL1 UFL1 UGDH UGP2 UMOD UQCRB UQCRC2 USO1 USP14 USP4 USP5 UTRN VARS1 VASN VASP VCAM1 VCAN VCL VCP VDAC1 VDAC2 VEGFA VIL1 VIM VNN1 VNN2 VPS13D VPS26A VPS72 VTN VWA8 VWF WARS1 WAS WASHC5 WDR1 WDR44 WEE1 WIPF1 XPNPEP2 XPO1 XRCC5 XRCC6 XYLB YARS1 YIF1A YLPM1 YWHAB YWHAE YWHAG YWHAH YWHAQ YWHAZ ZC3H11A ZMYM4 ZNF324 ZNF326 ZPR1 ZYX

Column: mmc2.xlsx-2c-Gene_Symbol
Genes (1684): A1BG A2M A2ML1 AAMP AARS1 ABCA1 ABCB11 ABCB7 ABCC9 ABCD1 ABCD3 ABO ABR ACADM ACADVL ACAN ACAT1 ACE ACLY ACO1 ACP5 ACSL1 ACTA1 ACTB ACTBL2 ACTG1 ACTN1 ACTN4 ACTR1A ACY1 ADA ADAM10 ADAM23 ADAM9 ADAMTS2 ADARB1 ADCK5 ADCY5 ADD1 ADGRB3 ADGRL1 ADGRL2 ADH1B ADH1C ADH4 ADH5 ADIPOQ ADK ADSL ADSS2 AFM AGA AGL AGRN AGT AHCY AHNAK AHR AHSA1 AHSG AIF1 AK1 AKAP17A AKR1A1 AKR1B1 AKR1C4 AKR7A2 ALAD ALB ALCAM ALDH18A1 ALDH1A1 ALDH1A3 ALDH1L1 ALDH2 ALDH4A1 ALDH6A1 ALDH9A1 ALDOA ALDOB ALDOC ALG11 ALOX5 ALPL AMBP AMPD3 ANG ANGPTL7 ANK1 ANK2 ANKRD34A ANP32A ANPEP ANTXR2 ANXA1 ANXA11 ANXA13 ANXA2 ANXA3 ANXA5 ANXA6 ANXA8 AOC3 AP1B1 AP1G2 AP2A1 AP2B1 AP3D1 APCS APEH APEX1 APLP1 APOA1 APOA2 APOA4 APOB APOBR APOC1 APOC2 APOC3 APOC4 APOD APOE APOF APOH APOL1 APOM APP APRT ARCN1 ARG1 ARHGAP1 ARHGAP17 ARHGAP4 ARHGAP5 ARHGDIA ARHGDIB ARHGEF5 ARID1A ARPC1B ARPC2 ARPC3 ARPC4 ARPC5 ARR3 ARRB1 ARSA ARSD ART3 ARVCF ASAP2 ASGR1 ASGR2 ASL ASPH ASS1 ATAT1 ATF6 ATG16L1 ATG7 ATIC ATP1B1 ATP1B3 ATP2A1 ATP2A2 ATP2C1 ATP5F1A ATP5F1B ATP5PD ATP5PO ATP6V0C ATP6V0D1 ATRN AZGP1 AZU1 B2M B4GALT1 B4GALT5 B4GAT1 BAG3 BASP1 BAX BCAM BCAR1 BCAS2 BCAT1 BCAT2 BCHE BCL2L11 BECN1 BGN BIN1 BLMH BLTP2 BLTP3A BLVRA BLVRB BMPR1A BNIP2 BNIP3 BPGM BPNT1 BRD4 BRMS1L BSG BST1 BTD BUB1B BUD31 C1QA C1QB C1QBP C1QC C1R C1S C2 C3 C4A C4B C4BPA C4BPB C5 C6 C7 C8A C8B C8G C9 CA1 CA2 CA3 CA6 CACNA2D1 CALB2 CALD1 CALR CALU CAMP CANX CAP1 CAPG CAPN1 CAPN14 CAPN2 CAPN5 CAPS CAPZA1 CAPZA2 CARS1 CASP14 CASP3 CASP6 CAST CAT CAVIN2 CBR1 CBX3 CC2D1B CCDC126 CCDC6 CCL2 CCL21 CCND1 CCT3 CCT4 CCT5 CCT6A CCT8 CD14 CD226 CD276 CD34 CD36 CD37 CD44 CD5L CD81 CD8A CDH1 CDH11 CDH13 CDH2 CDH5 CDH6 CDK6 CEACAM1 CEACAM6 CEACAM8 CEL CELA3A CEP170 CES1 CES2 CETN2 CETP CFB CFD CFH CFHR2 CFHR3 CFI CFL1 CFTR CGNL1 CHAD CHEK2 CHGA CHGB CHI3L1 CHIT1 CHL1 CKAP5 CKB CKM CKMT1A CLASP2 CLC CLCA1 CLEC3B CLIC1 CLINT1 CLK3 CLSTN1 CLTC CLU CNDP1 CNIH1 CNN1 CNN3 CNTN1 CNTN2 COG7 COL11A1 COL14A1 COL18A1 COL1A1 COL1A2 COL3A1 COL4A1 COL4A2 COL5A2 COL5A3 COL6A1 COL6A2 COL6A3 COL7A1 COMP COMT COPA COPB2 COPE COPS2 COQ5 CORO1A CORO7 COTL1 COX4I1 COX5B COX6C CP CPA1 CPA2 CPB1 CPB2 CPM CPN1 CPN2 CPNE3 CPS1 CPT2 CREG1 CRIP2 CRISP3 CRKL CRP CRTAC1 CRYAB CRYM CRYZ CS CSDE1 CSF1R CSN1S1 CSN2 CSNK2A1 CSNK2A2 CST3 CST6 CSTB CTBS CTIF CTNND1 CTPS1 CTSB CTSC CTSD CTSG CTSH CTSL CTSS CTSV CTTN CUBN CUL1 CUL2 CYB5R3 CYBB CYP27A1 CYP4B1 CYP7B1 DAB2 DAD1 DAG1 DARS1 DBH DBI DBN1 DCD DCN DCTN2 DDAH1 DDB1 DDI2 DDOST DDX3Y DECR1 DEGS1 DES DGCR2 DHCR24 DHODH DHX15 DHX9 DIPK1C DLAT DLD DLG4 DLST DMKN DMTN DNA2 DNAJA1 DNAJB6 DNAJC13 DNAJC3 DNM1L DNM2 DNMT1 DNPH1 DOCK1 DPP4 DPYD DPYSL2 DPYSL3 DPYSL4 DSC1 DSC2 DSC3 DSG1 DSG2 DSG3 DSP DST DSTN DUSP3 DYNC1H1 DYNC1I1 DYNC1LI2 DYSF ECHS1 ECM1 ECM2 ECPAS EED EEF1B2 EEF1D EEF1G EEF2 EEIG1 EEIG2 EFEMP1 EFNB1 EFR3A EFTUD2 EGFR EHHADH EIF2B5 EIF2S2 EIF3B EIF3G EIF4A1 EIF4A2 EIF4A3 EIF4B EIF5B EIPR1 ELAVL1 ELN ELP6 EML2 ENDOD1 ENDOG ENG ENO1 ENO2 ENO3 ENPEP ENPP2 ENPP3 ENTPD1 ENTPD5 ENTPD8 EPB42 EPHA4 EPHA7 EPHB3 EPPK1 EPRS1 EPS8 ERBB2 ERLIN1 ESD ETFB ETFDH EVI2B EWSR1 EXT1 EZR F10 F11 F12 F13A1 F13B F2 F5 F7 F9 FABP1 FABP2 FABP5 FABP7 FAH FAM3B FAP FARP2 FASN FAT1 FBL FBLN1 FBN1 FBP1 FCGBP FCGR3A FCGR3B FCGRT FCHSD2 FCMR FCN1 FCN2 FCN3 FETUB FGA FGB FGFR1 FGFR2 FGG FGL1 FGL2 FKBP2 FKBP3 FKBP4 FLG FLG2 FLII FLNA FLNB FLNC FLOT1 FLRT2 FMNL1 FMO1 FMO5 FMOD FN1 FOLR3 FREM2 FRK FRMPD1 FRYL FSCN1 FSTL1 FSTL3 FTH1 FTL FUCA1 FUS FXR1 FXR2 FYB1 FYN G6PD GAA GAB1 GALC GALE GALK1 GALNT2 GANAB GAP43 GAPDH GAPVD1 GARS1 GAS6 GATM GBE1 GC GCA GCLC GCSH GDI1 GDI2 GET3 GFAP GGCT GGH GGT1 GGT5 GINS1 GLA GLB1 GLDC GLS GLUL GLYAT GM2A GMFB GMFG GMPS GNA11 GNA13 GNAI2 GNAI3 GNAS GNAZ GNG11 GNL2 GNPDA1 GOLGA2 GOLGA4 GOLGB1 GOLIM4 GOT1 GOT2 GP1BA GP2 GP5 GPC1 GPD2 GPI GPLD1 GPNMB GPS1 GPX1 GPX2 GPX3 GRAMD1B GRB2 GRIK3 GSK3B GSN GSR GSS GSTO1 GSTP1 GSTT1 GSTZ1 GTF2I GUK1 GUSB GYPA GYS1 H1-0 H1-2 H1-4 H1-5 H3-3A H4C1 H6PD HABP2 HABP4 HADHA HADHB HAGH HAL HAPLN1 HAT1 HBA1 HBB HBD HBG1 HBG2 HBQ1 HBZ HCLS1 HDAC1 HDGF HDLBP HECTD3 HEPACAM HERC4 HES7 HEXA HEXB HGFAC HIBADH HIP1R HK1 HK3 HLA-A HLA-B HLA-DRB1 HLA-G HMGB1 HMGB2 HMGCS1 HMGCS2 HMOX1 HNMT HNRNPA1 HNRNPA2B1 HNRNPA3 HNRNPD HNRNPDL HNRNPH2 HNRNPK HNRNPL HNRNPM HNRNPU HP HPGD HPN HPR HPRT1 HPX HRAS HRG HSDL1 HSP90AB1 HSP90B1 HSPA12A HSPA13 HSPA14 HSPA1L HSPA4 HSPA5 HSPA8 HSPA9 HSPB1 HSPB6 HSPD1 HSPG2 HYAL1 IARS1 ICAM1 ICAM2 ICAM3 IDH1 IFI16 IFI35 IFNAR1 IGBP1 IGF1 IGF2R IGFALS IGFBP2 IGFBP3 IGFBP6 IGFBP7 IGLL1 IGLL5 IL13RA1 IL6ST ILF3 ILK IMPA1 IMPDH1 INF2 INHBE INPP4B IQGAP1 ISLR ITGA2 ITGA2B ITGA5 ITGA6 ITGAL ITGAM ITGAV ITGB1 ITGB3 ITGB4 ITIH1 ITIH2 ITIH3 ITIH4 ITPR3 IVL JADE1 JCHAIN JMJD7 JUNB JUP KANK2 KAT7 KBTBD11 KCNAB2 KGD4 KHDRBS1 KHDRBS3 KHK KIAA1217 KIF1C KIF2A KIF3B KIT KLKB1 KNG1 KPNA4 KPNB1 KRT1 KRT10 KRT13 KRT14 KRT15 KRT16 KRT17 KRT18 KRT19 KRT2 KRT20 KRT3 KRT31 KRT34 KRT36 KRT5 KRT6A KRT6B KRT7 KRT72 KRT75 KRT8 KRT9 KRTDAP L1CAM LACTB2 LAIR1 LAMA1 LAMA2 LAMA3 LAMA4 LAMA5 LAMB1 LAMB2 LAMB3 LAMC1 LAMP1 LAMP2 LARS2 LASP1 LBP LCAT LCN2 LCP1 LCP2 LDHA LDHB LDLR LEPR LGALS3BP LGALS4 LIG1 LIPA LMAN1 LMAN2 LMNA LMNB1 LMNB2 LOC102723407 LOC102724971 LONP1 LPA LPCAT4 LPL LPXN LRBA LRG1 LRP1 LRP6 LRPPRC LRRFIP1 LRRK2 LSAMP LSM1 LSP1 LTA4H LTBP1 LTF LUM LYN LYVE1 LYZ MAGEA4 MAN1A1 MAN2A1 MAN2B1 MANBA MAP1A MAP1B MAP1S MAP2K2 MAP2K7 MAP3K7 MAPK1 MAPK14 MAPK3 MAPKAPK2 MAPRE1 MARCKS MARK3 MASP1 MASP2 MAT2A MATR3 MB MBL2 MCAM MCM2 MCM3 MDC1 MDH2 ME1 ME2 MEIS1 MEP1A MERTK MET MFAP4 MGAM MGAM2 MGP MIF MLEC MME MMP2 MMP3 MMP7 MMP8 MMP9 MMRN1 MNDA MOGS MPHOSPH10 MPI MPIG6B MPO MPP7 MPST MRC1 MRPS21 MRPS22 MRPS5 MRPS6 MSH2 MSH3 MSLN MSN MSR1 MST1 MT-ATP8 MT-CO2 MT-CO3 MT-ND2 MT1F MTA2 MTAP MTFR1 MTHFD1 MTHFD2 MTM1 MTMR1 MTOR MTPN MTRF1 MUC1 MVD MVP MX1 MX2 MXRA7 MYBPC1 MYH11 MYH9 MYL12A MYL12B MYL4 MYL9 MYLK MYO1D NADK2 NAGA NAGLU NAMPT NAP1L1 NAPA NARS1 NASP NBN NCAM1 NCAM2 NCAN NCF2 NCF4 NCK2 NCKAP1L NCOR1 NDST1 NDUFA2 NDUFA8 NDUFA9 NDUFB1 NDUFB3 NDUFB8 NDUFS1 NDUFS2 NDUFS6 NDUFV2 NDUFV3 NELFE NFYA NID1 NID2 NME1 NME2 NME3 NNMT NNT NOL3 NONO NOS1 NOS2 NPEPPS NPM1 NPM3 NPTXR NQO1 NQO2 NRDC NRP1 NRP2 NSF NT5E NUCB1 NUCB2 NUCLEOLIN NUDT14 NUP160 NUP214 NUP98 OAS2 OAT ODF2 OGDH OGN OGT OLFM1 OLFML2B OPA1 OPCML ORC4 ORM1 ORM2 P4HB PABPC4 PAFAH1B1 PAICS PAK2 PAM PAPOLA PAPPA PARP1 PARP14 PBLD PCBP1 PCCA PCMT1 PCOLCE PCP4 PCYOX1 PDCD4 PDCD6 PDE4DIP PDE5A PDE6D PDGFRB PDHB PDIA3 PDIA4 PDIA5 PDK1 PDLIM1 PDLIM3 PDZK1IP1 PEBP1 PEPD PEX5 PFAS PFKFB2 PFKL PFKM PFKP PFN1 PGAM1 PGD PGK1 PGK2 PGLYRP1 PGLYRP2 PGM1 PGM5 PGRMC1 PGRMC2 PI16 PI4KA PICALM PIGG PIGR PIK3C2B PIK3CB PIK3CG PIN1 PIP4K2A PIR PITPNA PITPNB PITRM1 PKD1 PKLR PKM PKP1 PLA2G7 PLCB2 PLCB4 PLCG2 PLEC PLEK PLG PLIN3 PLOD1 PLOD3 PLRG1 PLS1 PLS3 PLTP PLXNB1 PLXNB2 PM20D1 PMEL PML PMM2 PMS1 PNLIP PNP PODXL POLR2B PON1 PON2 PON3 POR POSTN POTEI PPA1 PPBP PPIA PPIB PPIC PPIH PPL PPM1A PPP2R1A PPP3CA PPP3CB PPP6C PPT1 PQBP1 PRB3 PRB4 PRDX1 PRDX2 PRDX3 PRDX4 PRDX5 PRDX6 PREP PRG2 PRH1 PRKAB2 PRKACA PRKAR1A PRKAR2A PRKAR2B PRKCA PRKCB PRKCSH PRKDC PRNP PROC PROM1 PROS1 PROZ PRRT3 PRSS1 PRSS2 PRSS3 PRSS8 PRTN3 PSAP PSIP1 PSMA1 PSMA3 PSMA4 PSMA5 PSMA6 PSMA7 PSMB1 PSMB2 PSMB3 PSMB4 PSMC1 PSMD10 PSMD12 PSMD14 PSMD7 PSMD8 PSMD9 PSME1 PSMG1 PTBP1 PTBP3 PTEN PTGDS PTGES3 PTGR1 PTGS1 PTK2B PTMA PTPA PTPN1 PTPN12 PTPN6 PTPRC PTPRD PTPRE PTPRF PTPRG PTPRM PTPRS PTPRZ1 PUDP PUM3 PVR PWP1 PYGB PYGL PZP QDPR QNG1 QPCT QSOX1 RAB14 RAB19 RAB1A RAB2A RAB32 RAB35 RAB4A RAB5B RAB5C RAB7A RAB8A RABIF RAC1 RACK1 RAD23A RAD23B RAE1 RALGAPA1 RALGAPA2 RAN RAP1B RAP1GAP2 RARS1 RARS2 RASAL1 RASIP1 RBBP7 RBBP9 RBM25 RBM3 RBM39 RBM47 RBM5 RBM6 RBP1 RBP4 RCN1 RDX REC8 REG1A REG3A REL RELN RGN RGS10 RHOG RIDA RIGI RIPK1 RNASE2 RNASE3 RNASE4 RNASET2 RNH1 RO60 ROCK1 RP2 RPA1 RPA3 RPIA RPL13A RPL18 RPL19 RPL28 RPL29 RPL3 RPL30 RPL35 RPL37A RPL4 RPL5 RPLP0 RPN1 RPN2 RPS12 RPS15 RPS15A RPS16 RPS19 RPS24 RPS3 RPS3A RPS4X RPS4Y1 RPS6 RPS8 RPSA RRS1 RSU1 RTCA RTN1 RXRA S100A11 S100A12 S100A2 S100A4 S100A6 S100A7 S100A8 S100A9 S100P SAA1 SAA2 SAA4 SAFB SARNP SART3 SBF1 SCAMP1 SCAMP3 SCARB2 SCEL SCRIB SDCBP SDHA SEC14L2 SEC16A SEC22B SEC23B SEC24C SEC24D SEC31A SELENBP1 SELENOF SELENOP SELENOW SELP SEMA7A SEMG1 SEMG2 SEPTIN2 SERPINA1 SERPINA3 SERPINA4 SERPINA5 SERPINA6 SERPINA7 SERPINB1 SERPINB10 SERPINB3 SERPINB6 SERPINB9 SERPINC1 SERPIND1 SERPINE1 SERPINF1 SERPINF2 SERPING1 SERPINH1 SF3A1 SF3A3 SF3B1 SF3B2 SF3B3 SF3B4 SFTPD SGCB SGPL1 SH3PXD2B SHBG SHH SHMT2 SI SIRPB1 SKAP2 SKP1 SLC12A2 SLC12A3 SLC13A2 SLC14A1 SLC16A3 SLC1A1 SLC22A2 SLC25A1 SLC25A12 SLC25A3 SLC25A6 SLC27A2 SLC2A1 SLC31A1 SLC33A1 SLC35A4 SLC3A2 SLC4A1 SLC5A1 SLC5A12 SLFN5 SMARCA4 SMC2 SMN1 SMNDC1 SMPD1 SMYD5 SNAP23 SNRPA SNRPA1 SNRPD2 SNX4 SOD1 SOD2 SOD3 SORBS2 SORBS3 SORD SOWAHC SP9 SPAG9 SPARC SPARCL1 SPINT1 SPP1 SPP2 SPRYD7 SPTA1 SPTAN1 SPTB SPTLC2 SRC SRGN SRI SRP14 SRPX2 SRSF7 SSBP1 STAM2 STAMBP STAT2 STAT6 STATH STIP1 STOM STRN STX11 STXBP1 STXBP2 STXBP3 STXBP5 SUCLG1 SULT2A1 SUOX SUPT5H SUSD5 SVIL SYNM TAF6 TAGLN TAGLN2 TALDO1 TANGO2 TAPBP TARBP1 TARDBP TARS1 TARS3 TBC1D4 TBCA TBCE TBL3 TBPL1 TBXAS1 TCERG1 TCN1 TCP1 TDG TEK TF TFCP2 TFEB TFRC TGFB1 TGFBI TGFBR3 TGM1 TGM2 TGM3 TGOLN2 THBS1 THBS2 THBS4 TIA1 TIE1 TIMM44 TIMM50 TIMP1 TIMP2 TIPRL TJP3 TKFC TKT TLR2 TMED10 TMEM120B TMEM132A TMEM63B TMEM97 TMPRSS2 TMSB10 TMSB4X TNC TNFRSF21 TNK2 TNXB TOM1 TOM1L1 TOP2B TP53I3 TPD52L2 TPI1 TPM2 TPM4 TPP1 TPP2 TPT1 TRA2B TRAP1 TREH TRIM28 TRIP13 TRIP4 TRMT5 TSLIG3B TSN TSPAN9 TSPO TST TTBK1 TTC38 TTLL12 TTR TUBA4A TUBB TUBB3 TUBB8 TUFM TWF2 TYMP UBA1 UBA7 UBAP2L UBE2G1 UBE2K UBE2L3 UBE2L6 UBE2N UBE2V2 UBE3C UBXN1 UCHL1 UFL1 UGDH UGP2 UMOD UQCRB UQCRC2 USO1 USP14 USP4 USP5 UTRN VARS1 VASN VASP VCAM1 VCAN VCL VCP VDAC1 VDAC2 VEGFA VIL1 VIM VNN1 VNN2 VPS13D VPS26A VPS72 VTN VWA8 VWF WARS1 WAS WASHC5 WDR1 WDR44 WEE1 WIPF1 XPNPEP2 XPO1 XRCC5 XRCC6 XYLB YARS1 YIF1A YLPM1 YWHAB YWHAE YWHAG YWHAH YWHAQ YWHAZ ZC3H11A ZMYM4 ZNF324 ZNF326 ZPR1 ZYX

Column: mmc3.xlsx-3b-Gene_symbol
Genes (380): A1BG A2M ABCC2 ABI3BP ACE ACTBL2 ACTN1 ADA2 ADAMTS13 ADGRB3 ADIPOQ AFM AGR3 AGT AHCY AHSG AKR1A1 AKR1C4 ALB ALDOA ALOX5 AMBP ANPEP ANXA6 AOC3 APCS APMAP APOA1 APOA2 APOA4 APOB APOC1 APOC2 APOC3 APOC4 APOD APOE APOF APOH APOL1 APOM APRT ARG1 ATP5F1B ATP5PD ATRN AZGP1 B2M BCHE BLM BLVRB BRD4 BTD BUB1B C1QA C1QB C1QC C1R C1RL C1S C1orf56 C2 C3 C4A C4B C4BPA C4BPB C5 C6 C7 C8A C8B C8G C9 CA1 CA2 CALR CAMP CAPG CAT CCDC126 CD109 CD14 CD44 CD5L CD93 CDH2 CDH5 CEACAM8 CEL CEP250 CETP CFB CFD CFH CFHR3 CFHR5 CFI CFP CGREF1 CHI3L1 CHID1 CHL1 CILP2 CLEC3B CLU CNDP1 COL12A1 COL6A3 COLEC11 COMP COPS8 CP CPB2 CPN1 CPN2 CRTAC1 CRYZ CS CSF1R CSN1S1 CST3 CTBS CTSD DBH DBI DCD DHX15 DPP3 DPP4 DSG1 DSP ECM1 EFEMP1 ENO1 ENPP2 EPRS1 ERAP1 F10 F11 F12 F13A1 F13B F2 F5 F7 F9 FAH FBLN1 FCGBP FCGR3A FCN2 FCN3 FETUB FGA FGB FGG FGL1 FLNA FLNC FN1 FUCA1 GALE GANAB GAPDH GC GDI2 GGH GP1BA GPI GPLD1 GPNMB GPX3 GSN H1-0 HABP2 HBA1 HBB HBD HBG1 HEBP1 HES7 HGFAC HLA-A HP HPR HPX HRG HRNR HSP90B1 HSPA12B HSPA5 HSPA8 HSPG2 ICAM2 ICOSLG IGF1 IGFALS IGFBP3 IGLL1 IGLL5 IL1RAP ITGB2 ITIH1 ITIH2 ITIH3 ITIH4 JCHAIN KHSRP KLKB1 KNG1 KRT1 KRT10 KRT14 KRT18 KRT2 KRT5 KRT6A KRT7 KRT77 KRT9 LAMP2 LBP LCAT LCP1 LDHA LDHB LGALS3BP LOC102723407 LOC102724971 LPA LRG1 LTF LUM LYVE1 LYZ MAN1A1 MANBA MAPK1 MASP1 MASP2 MBL2 MCAM MFGE8 MINPP1 MME MMP2 MMRN2 MNDA MPO MSL1 MSN MST1 MYH9 NAGA NAGLU NID1 NIPSNAP1 NNMT NRP1 OIT3 OLFM1 OLFML3 OMD ORM1 ORM2 OSBP P4HB PAICS PCOLCE PCYOX1 PDHB PEPD PFN1 PGD PGK1 PGLYRP2 PI16 PIGR PKM PLBD1 PLEK PLG PLTP PLXDC1 PLXDC2 PNP PON1 PON3 POSTN PPBP PPIA PRB3 PRDX2 PRDX4 PRDX6 PRG4 PROC PROCR PROS1 PROZ PRSS1 PRSS3 PTGDS PTPRG PZP QSOX1 RACK1 RBP4 RCN1 RIDA RNPEP S100A4 S100A6 S100A8 S100A9 SAA1 SAA4 SBSN SCIN SELENBP1 SELENOP SELL SEMG1 SERPINA1 SERPINA10 SERPINA11 SERPINA3 SERPINA4 SERPINA5 SERPINA6 SERPINA7 SERPINC1 SERPIND1 SERPINE1 SERPINF1 SERPINF2 SERPING1 SHBG SLC26A6 SLC4A1 SND1 SOD3 SPARCL1 SPG11 SPP1 SPTB SUCLG1 TAGLN2 TALDO1 TBCD TCP1 TF TFAM TFPI TFRC TGFBI THBS1 THOC6 TIMM44 TKT TLN1 TMEM198 TMEM256 TNC TNXB TTR TXN TXNDC5 UBA1 VASN VCAM1 VCAN VCL VIM VNN1 VTN VWF YWHAG YWHAZ

Column: mmc6.xlsx-6c-Feature
Genes (10): ALB APCS APOC3 BTD C8B FGG HBD LGALS3BP SERPINA4 SERPINA5

Column: mmc6.xlsx-6f-Feature
Genes (6): APOA2 C1QB GC GPLD1 HP LUM
